Paper: PMC2258199
Source: Rummagene, which extracts columns of genes from supplementary tables. Genes are given as human symbols even where the study used another organism, and not in the table's order.

Column: gb-2007-8-11-r255-S1.doc-0-Gene_Symbol
Caption: additional data are available with the online version of this paper. Additional data file **1**  Additional data file 1Biomarkers correlated with sensitivity or resistance to dasatinib  Click here for file
Genes (169): CYP4F8 OAS2 PTHLH COLEC12 KLK3 ITM2A SLC16A10 SH3BGRL PHLDA1 ANXA1 SLPI LEF1 IER3 THBD CST6 ERG SNAI2 LGALS3 KRT15 BST2 ALDH1A1 LGI1 CAV2 ZNF185 CDH3 CLIC3 CRISP3 CTSV TSPAN8 IFI44L ALB AGTR1 RGS4 DST NT5E ZBED2 LAMB3 HGD AREG AXL VAMP8 MYBL1 ABCA12 ADRA2A NPY EREG KLK5 ACP3 IFIT1 HGF KIF5C INHBA SERPINB5 ZBTB10 RIGI MSN IL1B AKR1B10 AR PTGS2 LGALS3BP TFPI2 C3 IL18 PLA1A S100A2 IGFBP6 PDZD2 VEGFC IFI16 PLSCR1 PLA2G7 EFS GSDME TDRD1 SCG3 KCTD12 EMP1 FGF13 IFI27 TACSTD2 NEFH TNFAIP3 FGFR2 GJB5 OPN3 CTSC FGD6 CHST15 LCN2 ITGB4 GNA15 FHL2 MYBPC1 IFITM1 RTN1 SERPINB2 S100A9 SAMD9 PRKAR2B GABRB3 CDA CLDN1 ELOVL2 NMI TGFB1I1 PPL GPR87 MX1 ACSM3 SVIL IFI6 MET LAMP3 ADAM19 PLA2G4C HOXA1 ARHGAP6 MYOF ANXA8 CA2 PI3 SI ADAMTS3 PPM1E F5 LAMC2 TGFA SERPINA1 KRT7 SERPINB7 MYRIP S100A14 CYP24A1 RND3 RGS20 HPSE SCEL KRT72 IL1RN ANXA3 DSE PAM TPBG TGFBR2 UGT2B4 FSCN1 TOX3 FGFBP1 EFEMP1 CXCL2 PDE3B KLK2 OAS1 NCF2 CAV1 IFI44 SCUBE2 RRAGD KRT5 IRF9 CXCL1 SCGB2A1 SOCS2 FOLH1 DKK1 RAB38 TGFB2 BMAL2

Column: gb-2007-8-11-r255-S2.doc-0-Gene_symbol
Caption: a table listing biomarkers correlated with sensitivity or resistance to dasatinib. Additional data file **2**  Additional data file 2Common predictive markers identified in prostate and breast preclinical models  Click here for file
Genes (13): MET TGFBR2 ANXA1 CAV2 KCTD12 LAMB3 IFI16 CAV1 MSN SNAI2 POPDC3 EPHA2 GPD1L
